Paper: PMC6948815
Gene lists read by software from the paper's tables and supplementary files (Rummagene). Names were converted to human gene symbols, whatever the organism studied; row order is not kept.

Column: pcbi.1007540.s010.docx-0-gene_symbol
Caption: MiTranscriptome and TCGA for human lncRNA-gene associations in LncRNA2Target (version 1), 18 associations remained (**S2 Table**)  The correlation coefficients and predicted scores for lncRNA-gene associations in the LncRNA2Target data.The better results are highlighted in bold.(DOCX)  Click here for additional data file
Genes (18): ADARB2 ANK2 CD3D EMX2 GFRA3 HOXA1 HOXA4 MATN2 MGAT4C MPPED2 NDST3 NME5 PCDHGC3 SLC26A8 TCEAL7 TRIM9 TSGA10 ZNF708
